Paper: PMC3404728
Source: Rummagene, which extracts columns of genes from supplementary tables. Genes are given as human symbols even where the study used another organism, and not in the table's order.

Column: v1.xml-Table_1-Gene
Genes (8): PTEN PDK1 IRS2 RPS6KL1 RPS6KB2 PIK3CD TSC1 AKT2
